Paper: PMC12404756
Gene lists read by software from the paper's tables and supplementary files (Rummagene). Names were converted to human gene symbols, whatever the organism studied; row order is not kept.

Column: jci-135-181881-s288.xlsx-Figure_8C-V5-DUX4
Genes (8): GPX4, ACSL4, NDP, FTH1, FTL, GJB2, SLC40A1, TFRC
